Gene lists read by software from the paper's tables and supplementary files (Rummagene). Names were converted to human gene symbols, whatever the organism studied; row order is not kept.

Genes (85): ARID5B, ARNT, ASCL2, BACH1, BARX2, BATF, CBFB, E2F1, E2F3, E2F4, E2F6, E2F7, EBF1, EGR1, EGR2, EGR3, EGR4, EN2, ETS1, ETV2, ETV5, FLI1, FOS, FOSL2, FOXD3, FOXL1, FOXM1, HBP1, HMGA1, ID4, IKZF1, IRF2, IRF4, IRF8, IRX3, JUN, JUNB, JUND, KLF15, KLF16, KLF4, KLF5, KLF6, LEF1, MAF, MAFB, MAFF, MAFG, MAZ, MESP1, MITF, MSX2, NFAT5, NFATC1, NFATC4, NFE2L1, NFIC, NR2F1, NRF1, OSR2, OTX1, PAX5, PBX1, PRDM1, PRRX1, PURA, RARA, RARG, RFX2, RORA, SALL4, SNAI2, SOX10, SOX13, SP1, SP2, SP3, SP4, STAT1, STAT3, TCF3, TFAP2B, TFAP2C, THAP1, ZFX
Column: mmc6.xlsx-MPRA_DMC_classes-TF_motif_A
Caption: terms are colored by cell-type biological processes (hypergeometric test). Related to Figure S5 and **Table S5**  Table S5. MPRA DMC categories, related to Figures 5 and 6DMCs tested via MPRA assay (n = 239), including instances and sequences chosen, as well as their annotated consensus classification

Genes (78): E2F6, FOSL2, FOXF2, FOXM1, IKZF1, IRF1, IRF2, IRF3, IRF4, IRF8, JUN, JUNB, KLF15, KLF4, KLF5, LEF1, MAFG, MAFK, MSX2, MYBL2, NFAT5, NFE2L1, NFIA, NFIC, NFYB, NR2F1, NR3C1, OSR2, OTX1, PATZ1, PAX5, PLAG1, PRRX1, RARA, RARG, RFX2, RORA, RUNX3, SALL4, SMAD3, SNAI2, SOX10, SOX13, SP1, SP2, SP3, SP4, SPIB, SREBF2, STAT1, STAT2, TBX1, TBX15, TCF3, TFAP2B, TFAP2C, TFDP1, TFE3, TGIF1, THAP1, THRB, TP63, UBP1, VEZF1, WT1, XBP1, ZBTB14, ZBTB17, ZBTB49, ZFP28, ZNF219, ZNF257, ZNF324, ZNF394, ZNF563, ZNF589, ZNF770, ZNF816
Column: mmc6.xlsx-MPRA_DMC_classes-TF_motif_B

Paper: PMC9894309
